Paper: PMC9394244
Source: Rummagene, which extracts columns of genes from supplementary tables. Genes are given as human symbols even where the study used another organism, and not in the table's order.

Column: MOL2-16-3001-s005.docx-0-Intragenic
Caption: 21 as represented in Figure 2. We identified 267 HPV‐human chromosome junction sequences (Table **S5**)  Table S5. HPV integration sites in human chromosomes of 49 HNSCC patients  Click here for additional data file
Genes (49): SFXN5 OCA2 RASAL2 IKBKB MOB3A ARHGAP19 DGKD PSMD14 CNGA1 ATF7 IHO1 MAGI2 ANKRD46 HSPB8 CD274 PNPLA3 SH3KBP1 MROH5 EFCAB6 PDE4A TJP3 SYT16 PDCD1LG2 NFE2L2 SUSD4 WDPCP TJP2 DBF4B ABCA13 CADM2 PLGRKT TOP3B VPS13B QRICH1 DPP6 TNS4 DDX3Y DAP3 MACROD2 ZFP36L1 SHANK2 LARGE1 MTERF3 MAOB IMMP2L SNED1 TNFRSF21 RAPGEF2 CYB5R2

Column: MOL2-16-3001-s005.docx-0-5_genes
Genes (51): RBMY1B REST XPA MYC KLF6 ZKSCAN2 PNPLA5 CALCOCO1 OSTF1 BACH2 CDC14A FLT4 NLGN4Y MID1 ICE1 NDN ADA2 RBAK ZNF217 IMPG1 FZD2 TACC3 SHISA9 NOVA1 ATP5MC3 TVP23A AMY1A CTNNBL1 CTNNA2 BBOX1 KLF14 CBX4 CDH2 BASP1 KLHL4 KLF4 OR8K5 BCKDHB MRM1 APOL6 PIBF1 KCNU1 MIS18BP1 CADM2 MYO16 OR51S1 KLF5 S1PR5 FAM156A MZF1 NIPSNAP3A

Column: MOL2-16-3001-s005.docx-0-3_genes
Genes (42): CIITA MEIOC MAP3K7 TBC1D16 MGAT1 FOXE1 NEMF MON1B RBMY1B BCOR CCDC34 OR51T1 VSTM2L KLF12 PNPLA3 CECR2 BTBD3 SUCLG1 CPXCR1 MTRES1 CBX4 OR5J2 KLF5 KHDRBS2 NTNG1 ATG4D ANKRD46 GPR173 IRS2 BCAS1 GPR88 APOL5 ERCC4 CDH18 ADGRL3 ABCA1 ACTL7B IRAK1BP1 AKR1E2 TENT5A HNRNPA3 FGFR3
